Paper: PMC10622674
Source: Rummagene, which extracts columns of genes from supplementary tables. Genes are given as human symbols even where the study used another organism, and not in the table's order.

Column: Table5.docx-0-mRNA_1
Caption: Click here for additional data file
Genes (5): ACSL4, CHAC1, ENPP2, FAT1, SQLE

Column: Table6.docx-0-TF
Caption: Click here for additional data file
Genes (29): ARNT, BCL6, BHLHE40, CEBPA, CEBPB, CEBPD, CREB1, CTCF, E2F1, E2F8, EGR1, ELF1, ERG, FOXA1, GATA1, GLI2, GMEB2, IRF1, KLF5, KLF9, MYB, MYOD1, NFYA, PAX5, SP1, SPIB, TCF12, TFAP4, ZEB1

Column: Table6.docx-0-TF_1
Caption: Click here for additional data file
Genes (28): AR, ATF2, CEBPB, CREB1, CTCF, E2F1, E2F6, E2F7, EBF1, EHF, ERG, ETS1, FOS, FOXA1, FOXA2, GABPA, KLF4, KLF5, KLF9, MTA3, MYB, NFIC, SPI1, SRF, TBP, TCF21, TEAD4, ZBTB7A

Column: Table7.docx-0-mRNA
Caption: Click here for additional data file
Genes (5): ACSL4, CHAC1, ENO3, ENPP2, FABP4

Column: Table1.xlsx-Sheet1-Ferroptosis
Caption: Click here for additional data file
Genes (851): ABCA4, ABCB10, ABCB6, ABCC1, ABCC5, ABHD12, ABRAXAS2, ACADSB, ACO1, ACOT1, ACSF2, ACSL1, ACSL3, ACSL4, ACSL5, ACSL6, ACTB, ACTBL2, ACTC1, ACVR1B, ADAM23, ADAMTS13, ADCY10, ADIPOQ, AEBP2, AGPAT3, AGPS, AHCY, AHCYL1, AIFM1, AIFM2, AKR1C1, AKR1C2, AKR1C3, AKT1S1, ALB, ALDH1L1, ALDH1L2, ALDH3A2, ALDOA, ALOX12, ALOX12B, ALOX15, ALOX15B, ALOX5, ALOXE3, ALYREF, AMN, ANGPTL7, ANKHD1, ANO6, ANP32A, ANP32B, ANXA1, ANXA2, ANXA4, ANXA5, AQP3, AQP5, AQP8, AR, ARCN1, ARF6, ARRDC3, ASAH2, ASNS, ASXL1, ASXL2, ATF2, ATF3, ATF4, ATG13, ATG16L1, ATG3, ATG4D, ATG5, ATG7, ATM, ATP5F1A, ATP5F1B, ATP5MC3, ATP6V1E1, ATP6V1G2, AURKA, BACH1, BANF1, BAP1, BCAT2, BECN1, BEX1, BID, BMAL1, BNIP3, BRAF, BRD2, BRD3, BRD4, BRD7, BRDT, BRPF1, BSG, C19orf12, C1QBP, CA9, CAD, CAMKK2, CAPG, CARS1, CASP8, CAV1, CBR1, CBS, CBX3, CBX5, CCDC124, CCDC6, CCL5, CCT3, CCT4, CCT5, CCT6A, CCT8, CD44, CD82, CDC25A, CDCA3, CDH1, CDK14, CDKN1A, CDKN2A, CDO1, CEBPG, CEP290, CFL1, CFTR, CGAS, CHAC1, CHEK2, CHMP1A, CHMP5, CHMP6, CHP1, CIAO1, CIAO2A, CIRBP, CISD1, CISD2, CISD3, CKB, CLTB, CLTRN, CNBP, CNTNAP4, COMMD10, COPA, COPB1, COPB2, COPE, COPG1, COPG2, COPZ1, COQ2, COX4I2, CP, CPEB1, CPS1, CREB1, CREB3, CREB5, CS, CSRP2, CTH, CTSB, CTSZ, CUL4A, CUL4B, CXCL2, CYB5R1, CYBB, CYGB, CYP4F8, DAZAP1, DCAF7, DCAF8, DDB1, DDIT3, DDIT4, DDR2, DECR1, DECR2, DHODH, DHX9, DIAPH3, DKK1, DLD, DLST, DNAJA1, DNAJA2, DNAJB6, DNAJC9, DPEP1, DPP4, DPYSL2, DRD4, DRD5, DUOX1, DUOX2, DUSP1, DUSP26, DUT, ECH1, EEF1A1, EEF2, EFEMP1, EFTUD2, EGFR, EGLN1, EGLN2, EGR1, EIF2AK4, EIF2S1, EIF4A1, EIF4H, ELAVL1, ELOC, ELOVL5, EMC2, EMP1, ENO1, ENO2, ENO3, ENPP2, EP300, EPAS1, ERBB2, ERCC6, ERH, ETV4, EWSR1, EZH2, FABP4, FADS1, FADS2, FAM120A, FANCD2, FAR1, FASN, FAT1, FBLN1, FBXW7, FDFT1, FGF21, FGFR4, FH, FHL2, FKBP3, FLT3, FNDC5, FOXC1, FOXI2, FOXI3, FOXK1, FOXK2, FOXO1, FOXO4, FSCN1, FTH1, FTL, FTMT, FURIN, FXN, FXR1, FZD7, G0S2, G3BP1, G6PD, GABARAPL1, GABARAPL2, GABPB1, GALNT14, GCH1, GCLC, GCLM, GCN1, GDF15, GDPD5, GFRA1, GGT1, GJA1, GLRX5, GLS2, GNAS, GNB1, GNB3, GOLGA4, GOT1, GPAT4, GPI, GPT2, GPX2, GPX3, GPX4, GRIA3, GRN, GSK3B, GSS, GSTM1, GSTP1, GSTZ1, GUCY1A1, H1-1, H1-10, H1-2, H1-3, H1-4, H1-5, H2AC1, H2AC21, H2AX, HADHA, HADHB, HAMP, HAT1, HAVCR1, HBA1, HCAR1, HCFC1, HCFC2, HDDC3, HELLS, HERPUD1, HIC1, HIF1A, HILPDA, HLF, HMGB1, HMGCR, HMGN1, HMOX1, HNF4A, HNRNPA1, HNRNPA3, HNRNPD, HNRNPL, HNRNPM, HP, HRAS, HSD17B11, HSF1, HSP90B1, HSPA5, HSPA8, HSPA9, HSPB1, HUWE1, ID1, ID3, IDH1, IDH2, IDO1, IFNA1, IFNA10, IFNA13, IFNA14, IFNA16, IFNA17, IFNA2, IFNA21, IFNA4, IFNA5, IFNA6, IFNA7, IFNA8, IFNG, IL1B, IL33, IL6, INTS2, IREB2, ISCU, ITGA6, ITGB8, ITIH3, JDP2, JUN, KAT5, KBTBD3, KDM3B, KDM4A, KDM5A, KDM5C, KDM6B, KEAP1, KHDRBS1, KIAA1614, KIF20A, KLF2, KLHDC2, KLHDC3, KLHL24, KMT2D, KPNA2, KPNB1, KRAS, KRT14, KRT16, KRT18, KRT19, KRT6B, KSR2, LAMP2, LANCL2, LCE2C, LCN2, LDHA, LDHB, LGALS3, LGMN, LIFR, LIG3, LONP1, LPCAT3, LPIN1, LPIN2, LPIN3, LRPPRC, LRRFIP1, LTF, LURAP1L, LYRM1, MAFG, MAGED2, MAP1LC3A, MAP1LC3B, MAP1LC3C, MAP3K11, MAP3K14, MAP3K5, MAP4, MAPK1, MAPK14, MAPK3, MAPK8, MAPK9, MAPKAP1, MARCHF5, MAT2A, MDH2, MDM2, MDM4, MEF2C, METTL14, MFN2, MGST1, MIB1, MIB2, MICU1, MIF, MIOX, MLLT1, MLST8, MMD, MMP13, MPC1, MS4A15, MSRB3, MT1G, MT3, MTCH1, MTDH, MTF1, MTOR, MUC1, MUC16, MUC20, MYB, MYC, MYCN, MYH10, MYH9, MYL12A, MYL6B, MYO9B, NACA, NAP1L1, NAP1L4, NAP1L5, NCF2, NCOA3, NCOA4, NDRG1, NDUFS7, NEDD4, NEDD4L, NET1, NF2, NFE2L1, NFE2L2, NFKB1, NFS1, NGB, NGLY1, NKAP, NNMT, NOLC1, NOS2, NOTCH2, NOX1, NOX3, NOX4, NOX5, NPM1, NQO1, NR1D1, NR1D2, NR4A1, NR5A2, NRAS, NT5DC2, NUPR1, OGT, OSBPL9, OTUB1, OTUD1, OTUD6A, OXSR1, P4HB, PANX1, PANX2, PAQR3, PARK7, PARP1, PARP10, PARP11, PARP12, PARP14, PARP15, PARP16, PARP2, PARP3, PARP4, PARP6, PARP8, PARP9, PCBP1, PCBP2, PCBP3, PCK2, PCMT1, PCNA, PDCD1, PDGFRB, PDIA3, PDIA4, PDIA6, PDK4, PDSS2, PEBP1, PEDS1, PEX10, PEX12, PEX2, PEX3, PEX6, PFN2, PGD, PGK1, PGRMC1, PHB1, PHF21A, PHKG2, PIEZO1, PIK3CA, PIR, PKM, PKN2, PLA2G6, PLIN2, PLIN4, PLXNA4, PML, POLR2B, POLR2E, POM121L12, POR, PPARA, PPARD, PPARG, PPP1R13L, PRC1, PRDX1, PRDX2, PRDX6, PRKAA1, PRKAA2, PRKCA, PRKCB, PRKCSH, PRMT7, PRNP, PROK2, PROM2, PRPF8, PRR5, PSAT1, PSEN1, PSMA1, PSMD8, PSME1, PTBP1, PTEN, PTGS2, PTPN18, PTPN6, PYM1, QSOX1, RACK1, RARRES2, RB1, RB1CC1, RBBP4, RBBP7, RBM10, RBMS1, RBX1, RCN2, RELA, RETREG1, RGS4, RHOT1, RICTOR, RIPK1, RNF113A, RPA2, RPL10, RPL13A, RPL15, RPL24, RPL26, RPL30, RPL34, RPL36A, RPL38, RPL5, RPL7, RPL7A, RPL8, RPLP0, RPLP2, RPS10, RPS12, RPS13, RPS15, RPS2, RPS23, RPS27A, RPS3, RPS3A, RPS4X, RPS6, RPS6KB2, RPS7, RPSA, RPTOR, RRM2, RTL1, RUFY1, RUFY3, RUVBL1, RUVBL2, SAT1, SAT2, SCD, SCGB1D2, SCP2, SELENOI, SELENOS, SENP1, SESN2, SETD1B, SETDB1, SF3B1, SF3B2, SIAH2, SIRT1, SIRT2, SIRT3, SIRT6, SKP2, SLC11A2, SLC16A1, SLC1A4, SLC1A5, SLC25A28, SLC25A31, SLC2A1, SLC2A12, SLC2A14, SLC2A3, SLC2A6, SLC2A8, SLC38A1, SLC39A14, SLC39A7, SLC39A8, SLC3A2, SLC40A1, SLC7A11, SLC7A5, SLIRP, SMAD7, SMARCA4, SMC3, SMG9, SMPD1, SNAI2, SNAP29, SNCA, SNRPA, SNRPA1, SNRPC, SNRPD1, SNRPD2, SNRPF, SNU13, SNX4, SNX5, SOCS1, SOX2, SP1, SPARC, SPHK1, SPI1, SQLE, SQSTM1, SRC, SREBF1, SREBF2, SRSF8, SRSF9, SRXN1, SSBP1, STAT3, STEAP3, STING1, STK11, STMN1, STOM, STOML2, STUB1, STYK1, SUV39H1, TBC1D5, TBK1, TERT, TEX264, TF, TFAM, TFAP2A, TFAP2C, TFR2, TFRC, TGFB1, TGFB2, TGFBR1, TIGAR, TIMM9, TIMP1, TLR4, TMBIM4, TMED8, TMSB4X, TMSB4Y, TNF, TNFAIP3, TNPO1, TOR2A, TP53, TP63, TPD52L2, TPM1, TPM3, TPM4, TRIB2, TRIB3, TRIM21, TRIM26, TRIM28, TRIM46, TSC1, TSC22D3, TTBK2, TTPA, TUBA1A, TUBA4B, TUBB4A, TUBE1, TXN, TXNIP, TXNL1, TXNRD1, TYRO3, UBA1, UBC, UBE2D3, UBE2O, UBR2, UCHL1, ULK1, ULK2, USP11, USP35, USP44, USP7, VAPA, VAPB, VCP, VDAC1, VDAC2, VDAC3, VDR, VEGFA, VIM, VLDLR, WBP11, WDR76, WIPI1, WIPI2, WTAP, WWTR1, XBP1, XRCC5, XRCC6, YAP1, YBX1, YME1L1, YTHDC2, YTHDF2, YTHDF3, YWHAB, YWHAE, YWHAG, YWHAZ, YY1, YY1AP1, YY2, ZEB1, ZFP36, ZFP69B, ZNF419, ZSCAN25

Column: Table1.xlsx-合并-GeneCards
Caption: Click here for additional data file
Genes (572): ABCA4, ABCB10, ABCB6, ABCC5, ABRAXAS2, ACADSB, ACO1, ACSL1, ACSL3, ACSL4, ACSL5, ACSL6, ACTB, ACTBL2, ACTC1, ACVR1B, ADCY10, AHCY, AHCYL1, AIFM1, AIFM2, AKR1C1, AKR1C2, AKR1C3, ALB, ALDH1L1, ALDH1L2, ALDOA, ALOX12, ALOX15, ALOX15B, ALOX5, ALYREF, ANKHD1, ANO6, ANP32A, ANP32B, ANXA1, ANXA2, ANXA4, ANXA5, AR, ARCN1, ASAH2, ASXL1, ASXL2, ATF3, ATF4, ATG16L1, ATG5, ATG7, ATM, ATP5F1A, ATP5F1B, ATP6V1E1, AURKA, BACH1, BANF1, BAP1, BCAT2, BECN1, BEX1, BMAL1, BRAF, BSG, C19orf12, C1QBP, CA9, CAD, CARS1, CASP8, CAV1, CBS, CBX3, CBX5, CCDC124, CCL5, CCT3, CCT4, CCT5, CCT6A, CCT8, CD44, CD82, CDC25A, CDK14, CDKN2A, CEP290, CFL1, CFTR, CHAC1, CHEK2, CHMP1A, CHMP5, CHMP6, CIAO1, CIAO2A, CISD1, CISD2, CISD3, CKB, CLTB, CNBP, CNTNAP4, COMMD10, COPA, COPB1, COPB2, COPE, COPG1, COPG2, COPZ1, COQ2, CP, CPS1, CREB1, CSRP2, CTH, CTSB, CTSZ, CUL4A, CUL4B, CYB5R1, CYBB, CYGB, DAZAP1, DCAF8, DDB1, DDR2, DECR1, DECR2, DHODH, DHX9, DIAPH3, DKK1, DLD, DLST, DNAJA1, DNAJA2, DNAJB6, DNAJC9, DPEP1, DPP4, DPYSL2, DUSP26, DUT, ECH1, EEF1A1, EEF2, EFEMP1, EFTUD2, EGFR, EGLN1, EIF4A1, EIF4H, ELAVL1, ELOC, EMP1, ENO1, ENO2, EP300, EPAS1, ERBB2, ERCC6, ERH, ETV4, EWSR1, FABP4, FADS2, FAM120A, FANCD2, FASN, FAT1, FBLN1, FBXW7, FDFT1, FGFR4, FH, FHL2, FKBP3, FOXC1, FOXI2, FOXI3, FOXK1, FOXK2, FOXO1, FSCN1, FTH1, FTL, FTMT, FXN, FXR1, FZD7, G0S2, G3BP1, GABPB1, GALNT14, GCH1, GCLC, GCLM, GCN1, GDPD5, GFRA1, GGT1, GJA1, GNAS, GNB1, GNB3, GOLGA4, GOT1, GPI, GPX2, GPX3, GPX4, GRN, GSK3B, GSS, GSTP1, GSTZ1, GUCY1A1, H1-1, H1-10, H1-2, H1-3, H1-4, H1-5, H2AC1, H2AC21, H2AX, HADHA, HADHB, HAT1, HCAR1, HCFC1, HCFC2, HDDC3, HELLS, HIF1A, HILPDA, HLF, HMGB1, HMGCR, HMGN1, HMOX1, HNRNPA1, HNRNPA3, HNRNPD, HNRNPL, HNRNPM, HP, HSP90B1, HSPA5, HSPA8, HSPA9, HSPB1, HUWE1, ID1, ID3, IDH1, IDH2, IL6, IREB2, ITGA6, ITGB8, ITIH3, JUN, KAT5, KBTBD3, KDM3B, KDM4A, KDM5C, KEAP1, KHDRBS1, KIAA1614, KLF2, KLHDC2, KPNA2, KPNB1, KRAS, KRT14, KRT16, KRT18, KRT19, KRT6B, KSR2, LAMP2, LANCL2, LCN2, LDHA, LDHB, LGALS3, LIFR, LONP1, LPCAT3, LPIN1, LPIN2, LPIN3, LRPPRC, LTF, MAGED2, MAP1LC3A, MAP1LC3B, MAP1LC3C, MAP3K5, MAP4, MAPK1, MAT2A, MDH2, MDM2, MDM4, MEF2C, METTL14, MGST1, MIF, MSRB3, MT1G, MTOR, MUC1, MUC16, MUC20, MYC, MYCN, MYH10, MYH9, MYL12A, MYL6B, MYO9B, NACA, NAP1L1, NAP1L4, NAP1L5, NCOA4, NDUFS7, NEDD4, NEDD4L, NET1, NF2, NFE2L1, NFE2L2, NFKB1, NFS1, NGB, NGLY1, NKAP, NOLC1, NOTCH2, NOX1, NOX4, NPM1, NQO1, OGT, OTUB1, OTUD1, OTUD6A, PANX1, PAQR3, PARK7, PCBP1, PCBP2, PCBP3, PCMT1, PCNA, PDCD1, PDGFRB, PDIA3, PDIA4, PDIA6, PDK4, PDSS2, PEBP1, PFN2, PGK1, PHB1, PHKG2, PIR, PKM, PKN2, PLA2G6, PLIN2, PLXNA4, POLR2B, POLR2E, POR, PRC1, PRDX1, PRDX2, PRDX6, PRKAA1, PRKAA2, PRKCB, PRKCSH, PRMT7, PRNP, PROK2, PROM2, PRPF8, PSEN1, PSMA1, PSMD8, PSME1, PTBP1, PTEN, PTGS2, PYM1, QSOX1, RACK1, RB1, RB1CC1, RBBP4, RBBP7, RBM10, RBMS1, RBX1, RCN2, RELA, RETREG1, RHOT1, RIPK1, RNF113A, RPA2, RPL10, RPL13A, RPL15, RPL24, RPL26, RPL30, RPL34, RPL36A, RPL38, RPL5, RPL7, RPL7A, RPLP0, RPLP2, RPS10, RPS12, RPS13, RPS15, RPS2, RPS23, RPS27A, RPS3, RPS3A, RPS4X, RPS6, RPS6KB2, RPS7, RPSA, RTL1, RUFY1, RUFY3, RUVBL1, RUVBL2, SAT1, SAT2, SCD, SCGB1D2, SESN2, SETDB1, SF3B1, SF3B2, SIAH2, SIRT3, SIRT6, SKP2, SLC11A2, SLC1A5, SLC25A31, SLC38A1, SLC39A14, SLC39A7, SLC39A8, SLC3A2, SLC40A1, SLC7A11, SLIRP, SMARCA4, SMC3, SMG9, SNAI2, SNAP29, SNCA, SNRPA, SNRPA1, SNRPC, SNRPD1, SNRPD2, SNRPF, SNU13, SOCS1, SOX2, SP1, SPARC, SPHK1, SPI1, SQLE, SQSTM1, SREBF1, SRSF8, SSBP1, STAT3, STEAP3, STING1, STK11, STOM, STOML2, STUB1, STYK1, TBC1D5, TEX264, TF, TFAP2A, TFRC, TGFB1, TGFB2, TGFBR1, TIGAR, TLR4, TMED8, TNF, TNFAIP3, TNPO1, TP53, TPD52L2, TPM1, TPM3, TPM4, TRIM26, TRIM28, TTBK2, TUBA1A, TUBA4B, TUBB4A, TXNIP, TXNL1, TXNRD1, TYRO3, UBA1, UBE2D3, UBE2O, UBR2, UCHL1, USP11, USP35, USP44, VAPA, VAPB, VCP, VDAC1, VDAC2, VDAC3, VIM, WBP11, WDR76, WTAP, WWTR1, XRCC5, XRCC6, YAP1, YBX1, YME1L1, YTHDC2, YTHDF2, YTHDF3, YWHAB, YWHAE, YWHAG, YWHAZ, YY1, YY2, ZFP36, ZSCAN25

Column: Table1.xlsx-合并-FerrDB
Caption: Click here for additional data file
Genes (488): ABCC1, ABCC5, ABHD12, ACADSB, ACO1, ACOT1, ACSF2, ACSL1, ACSL3, ACSL4, ACVR1B, ADAM23, ADAMTS13, ADIPOQ, AEBP2, AGPAT3, AGPS, AHCY, AIFM2, AKR1C1, AKR1C2, AKR1C3, AKT1S1, ALB, ALDH3A2, ALOX12, ALOX12B, ALOX15, ALOX15B, ALOX5, ALOXE3, AMN, ANGPTL7, ANO6, AQP3, AQP5, AQP8, AR, ARF6, ARRDC3, ASAH2, ASNS, ATF2, ATF3, ATF4, ATG13, ATG16L1, ATG3, ATG4D, ATG5, ATG7, ATM, ATP5MC3, ATP6V1G2, AURKA, BACH1, BAP1, BCAT2, BECN1, BEX1, BID, BMAL1, BNIP3, BRD2, BRD3, BRD4, BRD7, BRDT, BRPF1, CA9, CAMKK2, CAPG, CARS1, CAV1, CBR1, CBS, CCDC6, CD44, CD82, CDC25A, CDCA3, CDH1, CDKN1A, CDKN2A, CDO1, CEBPG, CFL1, CGAS, CHAC1, CHMP1A, CHMP5, CHMP6, CHP1, CIRBP, CISD1, CISD2, CISD3, CLTRN, COPZ1, COX4I2, CP, CPEB1, CREB1, CREB3, CREB5, CS, CTSB, CXCL2, CYB5R1, CYBB, CYGB, CYP4F8, DAZAP1, DCAF7, DDIT3, DDIT4, DDR2, DECR1, DHODH, DLD, DNAJB6, DPEP1, DPP4, DRD4, DRD5, DUOX1, DUOX2, DUSP1, ECH1, EGFR, EGLN2, EGR1, EIF2AK4, EIF2S1, ELAVL1, ELOVL5, EMC2, ENO3, ENPP2, EPAS1, ETV4, EZH2, FABP4, FADS1, FADS2, FANCD2, FAR1, FBXW7, FGF21, FH, FLT3, FNDC5, FOXO4, FTH1, FTL, FTMT, FURIN, FXN, FZD7, G6PD, GABARAPL1, GABARAPL2, GABPB1, GALNT14, GCH1, GCLC, GDF15, GJA1, GLRX5, GLS2, GOT1, GPAT4, GPT2, GPX2, GPX4, GRIA3, GSK3B, GSTM1, GSTZ1, HAMP, HAVCR1, HBA1, HCAR1, HDDC3, HELLS, HERPUD1, HIC1, HIF1A, HILPDA, HMGB1, HMOX1, HNF4A, HRAS, HSD17B11, HSF1, HSPA5, HSPB1, IDH1, IDH2, IDO1, IFNA1, IFNA10, IFNA13, IFNA14, IFNA16, IFNA17, IFNA2, IFNA21, IFNA4, IFNA5, IFNA6, IFNA7, IFNA8, IFNG, IL1B, IL33, IL6, INTS2, IREB2, ISCU, JDP2, JUN, KDM3B, KDM4A, KDM5A, KDM5C, KDM6B, KEAP1, KIF20A, KLF2, KLHDC3, KLHL24, KMT2D, KRAS, LAMP2, LCE2C, LCN2, LGMN, LIFR, LIG3, LONP1, LPCAT3, LPIN1, LRRFIP1, LURAP1L, LYRM1, MAFG, MAP1LC3A, MAP3K11, MAP3K14, MAP3K5, MAPK1, MAPK14, MAPK3, MAPK8, MAPK9, MAPKAP1, MARCHF5, MDM2, MDM4, MEF2C, METTL14, MFN2, MGST1, MIB1, MIB2, MICU1, MIOX, MLLT1, MLST8, MMD, MMP13, MPC1, MS4A15, MT1G, MT3, MTCH1, MTDH, MTF1, MTOR, MUC1, MYB, MYCN, NCF2, NCOA3, NCOA4, NDRG1, NEDD4, NEDD4L, NF2, NFE2L2, NFS1, NGB, NNMT, NOS2, NOX1, NOX3, NOX4, NOX5, NQO1, NR1D1, NR1D2, NR4A1, NR5A2, NRAS, NT5DC2, NUPR1, OSBPL9, OTUB1, OXSR1, P4HB, PANX1, PANX2, PAQR3, PARK7, PARP1, PARP10, PARP11, PARP12, PARP14, PARP15, PARP16, PARP2, PARP3, PARP4, PARP6, PARP8, PARP9, PCK2, PDK4, PDSS2, PEBP1, PEDS1, PEX10, PEX12, PEX2, PEX3, PEX6, PGD, PGRMC1, PHF21A, PHKG2, PIEZO1, PIK3CA, PIR, PLA2G6, PLIN2, PLIN4, PML, POM121L12, POR, PPARA, PPARD, PPARG, PPP1R13L, PRDX1, PRDX6, PRKAA1, PRKAA2, PRKCA, PROK2, PROM2, PRR5, PSAT1, PTEN, PTGS2, PTPN18, PTPN6, QSOX1, RARRES2, RB1, RBMS1, RELA, RGS4, RICTOR, RIPK1, RNF113A, RPL8, RPTOR, RRM2, SAT1, SCD, SCP2, SELENOI, SELENOS, SENP1, SESN2, SETD1B, SIAH2, SIRT1, SIRT2, SIRT3, SIRT6, SLC11A2, SLC16A1, SLC1A4, SLC1A5, SLC25A28, SLC2A1, SLC2A12, SLC2A14, SLC2A3, SLC2A6, SLC2A8, SLC38A1, SLC39A14, SLC39A7, SLC3A2, SLC40A1, SLC7A11, SLC7A5, SMAD7, SMG9, SMPD1, SNCA, SNX4, SNX5, SOCS1, SOX2, SP1, SQSTM1, SRC, SREBF1, SREBF2, SRSF9, SRXN1, STAT3, STEAP3, STING1, STK11, STMN1, SUV39H1, TBK1, TERT, TF, TFAM, TFAP2A, TFAP2C, TFR2, TFRC, TGFB1, TGFBR1, TIMM9, TIMP1, TLR4, TMBIM4, TMSB4X, TMSB4Y, TNFAIP3, TOR2A, TP53, TP63, TRIB2, TRIB3, TRIM21, TRIM26, TRIM46, TSC1, TSC22D3, TTPA, TUBE1, TXN, TXNIP, TXNRD1, TYRO3, UBC, ULK1, ULK2, USP11, USP35, USP7, VCP, VDAC2, VDR, VEGFA, VLDLR, WIPI1, WIPI2, WWTR1, XBP1, YAP1, YTHDC2, YWHAE, YY1AP1, ZEB1, ZFP36, ZFP69B, ZNF419

Column: Table1.xlsx-整理-Gene_Symbol
Caption: Click here for additional data file
Genes (153): ACSL1, ACSL3, ACSL4, ACSL5, ACSL6, ADCY10, AHCY, AIFM2, AKR1C1, AKR1C2, AKR1C3, ALOX15, ATF3, ATF4, ATG16L1, ATG5, ATG7, ATM, BAP1, BECN1, CAV1, CBS, CDC25A, CHMP5, CHMP6, CISD1, COQ2, CP, CTH, CTSB, CYBB, DECR1, DHODH, DKK1, DLD, DPP4, ECH1, ELAVL1, ENO1, ERBB2, FBXW7, FDFT1, FOXC1, FSCN1, FTH1, FTL, FTMT, GCH1, GCLC, GCLM, GGT1, GJA1, GOT1, GPX4, GSK3B, GSS, H2AC1, HELLS, HMGB1, HMGCR, HMOX1, HNRNPA1, HSPB1, IDH1, IDH2, IL6, IREB2, JUN, KAT5, KRAS, LAMP2, LCN2, LGALS3, LIFR, LPCAT3, MAP1LC3A, MAP1LC3B, MAP1LC3C, MAT2A, MDM2, MDM4, MEF2C, MYCN, NCOA4, NF2, NFE2L2, NFKB1, NKAP, NOX1, NOX4, OTUB1, PANX1, PARK7, PCBP1, PCBP2, PHKG2, PIR, PKM, PLA2G6, POR, PRDX1, PRDX6, PRKAA1, PRKCB, PRNP, PROM2, PSEN1, PTEN, RACK1, RBMS1, RELA, RPL7, RPS3A, SAT1, SAT2, SCD, SESN2, SIRT3, SKP2, SLC11A2, SLC1A5, SLC38A1, SLC39A14, SLC39A7, SLC39A8, SLC3A2, SLC40A1, SLC7A11, SOCS1, SOX2, SP1, SPARC, SREBF1, STEAP3, STK11, STYK1, TF, TFRC, TGFB1, TIGAR, TLR4, TNF, TNFAIP3, TP53, TXNRD1, VDAC1, VDAC2, VDAC3, WWTR1, XRCC6, YAP1, YWHAE, ZFP36

Column: Table1.xlsx-整理-Unnamed_1
Caption: Click here for additional data file
Genes (136): ABCB10, ABCB6, ABCC5, ACADSB, ACO1, ACTB, ALB, ALOX12, ALOX5, ANXA2, ANXA5, ASAH2, ATP6V1E1, BACH1, BMAL1, BSG, C19orf12, CA9, CCL5, CD44, CD82, CDK14, CEP290, CHMP1A, CISD3, COMMD10, COPZ1, CREB1, CSRP2, CTSZ, CUL4A, CUL4B, CYB5R1, CYGB, DAZAP1, DCAF8, DDB1, DDR2, DNAJB6, DPEP1, EFEMP1, EGFR, EGLN1, EMP1, EP300, ERCC6, ETV4, FABP4, FADS2, FANCD2, FBLN1, FH, FXN, FXR1, FZD7, GABPB1, GALNT14, GNB1, GPX3, GSTZ1, H1-1, H1-10, H1-2, H1-3, H1-4, H1-5, H2AX, HCAR1, HDDC3, HLF, HSPA8, ITGA6, ITGB8, KDM3B, KDM4A, KDM5C, KEAP1, KLF2, KRT14, KRT18, KRT19, LDHA, LONP1, LTF, MAP3K5, MAPK1, MDH2, METTL14, MGST1, MYC, NEDD4, NEDD4L, NFE2L1, NGLY1, NOTCH2, NQO1, PAQR3, PCBP3, PCNA, PDGFRB, PDK4, PDSS2, PEBP1, PLIN2, PRKAA2, PTGS2, QSOX1, RBX1, RETREG1, RHOT1, SCGB1D2, SETDB1, SIRT6, SLIRP, SMG9, SNAI2, SPHK1, SQLE, STAT3, STOML2, STUB1, TFAP2A, TMED8, TPM1, TPM3, TTBK2, TYRO3, UBE2D3, USP35, WDR76, YME1L1, YTHDC2, YTHDF2, YY1, YY2, ZSCAN25

Column: Table1.xlsx-整理-Unnamed_2
Caption: Click here for additional data file
Genes (154): ACTC1, ACVR1B, ALDOA, ALOXE3, ALYREF, ANP32A, ANP32B, ANXA1, ANXA4, ATP5F1A, BANF1, BCAT2, BEX1, CARS1, CBX3, CCDC124, CCT3, CCT4, CCT5, CCT6A, CCT8, CFL1, CHAC1, CKB, CLTB, CNBP, CNTNAP4, DECR2, DHX9, DLST, DNAJC9, DPYSL2, DUT, EEF1A1, EIF4A1, EIF4H, ENO2, EPAS1, ERH, EWSR1, FAM120A, FASN, FKBP3, G0S2, G3BP1, GDPD5, GNB3, GPI, GSTP1, HADHA, HIF1A, HILPDA, HMGN1, HNRNPA3, HNRNPD, HNRNPL, HNRNPM, HP, HSP90B1, HSPA5, HSPA9, ITIH3, KHDRBS1, KRT16, KRT6B, KSR2, LDHB, LPIN1, LRPPRC, MAP4, MT1G, MTOR, MUC16, MYH10, MYH9, MYL12A, MYL6B, NACA, NAP1L1, NFS1, NGB, NOLC1, PDIA3, PDIA4, PDIA6, PFN2, PGK1, PHB1, PLXNA4, PRC1, PRDX2, PRKCSH, PROK2, PSMA1, PSMD8, PSME1, PTBP1, PYM1, RB1, RPA2, RPL10, RPL13A, RPL15, RPL26, RPL30, RPL34, RPL38, RPL5, RPL7A, RPLP0, RPLP2, RPS13, RPS2, RPS3, RPS4X, RPS6, RPS7, RPSA, RUFY1, RUVBL1, SLC25A31, SMC3, SNAP29, SNCA, SNRPA, SNRPC, SNRPD1, SNRPD2, SNRPF, SSBP1, STOM, TBC1D5, TGFBR1, TPD52L2, TPM4, TRIM26, TRIM28, TUBA1A, TUBB4A, TXNL1, UBA1, UCHL1, USP44, VAPA, VAPB, VIM, WBP11, WTAP, XRCC5, YBX1, YTHDF3, YWHAB, YWHAG, YWHAZ

Column: Table1.xlsx-整理-Unnamed_3
Caption: Click here for additional data file
Genes (150): ABCA4, ABRAXAS2, ACSF2, ACTBL2, AHCYL1, AIFM1, ALDH1L1, ALDH1L2, ALDH3A2, ALOX12B, ALOX15B, ANKHD1, ANO6, AR, ARCN1, ASXL1, ASXL2, ATP5F1B, ATP5MC3, AURKA, BRAF, C1QBP, CAD, CASP8, CBX5, CDKN2A, CFTR, CHEK2, CIAO1, CIAO2A, CISD2, COPA, COPB1, COPB2, COPE, COPG1, COPG2, CPS1, CS, DIAPH3, DNAJA1, DNAJA2, DUOX1, DUOX2, DUSP26, EEF2, EFTUD2, ELOC, EMC2, FAT1, FGFR4, FHL2, FLT3, FOXI2, FOXI3, FOXK1, FOXK2, FOXO1, G6PD, GCN1, GFRA1, GLS2, GNAS, GOLGA4, GPX2, GRN, GUCY1A1, H2AC21, HADHB, HAT1, HCFC1, HCFC2, HRAS, HUWE1, ID1, ID3, KBTBD3, KIAA1614, KLHDC2, KPNA2, KPNB1, LANCL2, LPIN2, LPIN3, MAGED2, MIF, MSRB3, MUC1, MUC20, MYO9B, NAP1L4, NAP1L5, NDUFS7, NET1, NOX3, NOX5, NPM1, NRAS, OGT, OTUD1, OTUD6A, PCMT1, PDCD1, PGD, PIK3CA, PKN2, POLR2B, POLR2E, PRMT7, PRPF8, RB1CC1, RBBP4, RBBP7, RBM10, RCN2, RIPK1, RNF113A, RPL24, RPL36A, RPL8, RPS10, RPS12, RPS15, RPS23, RPS27A, RPS6KB2, RTL1, RUFY3, RUVBL2, SCP2, SF3B1, SF3B2, SIAH2, SMARCA4, SNRPA1, SNU13, SPI1, SQSTM1, SRSF8, STING1, TEX264, TFR2, TGFB2, TNPO1, TUBA4B, TXNIP, UBE2O, UBR2, USP11, VCP

Column: Table1.xlsx-整理-Unnamed_4
Caption: Click here for additional data file
Genes (140): ABCC1, ACOT1, ADAM23, ADIPOQ, AEBP2, AGPAT3, AGPS, AMN, AQP3, AQP5, AQP8, ATF2, ATG13, ATG3, ATG4D, BID, BRD4, BRD7, BRPF1, CCDC6, CDCA3, CDKN1A, CDO1, CEBPG, CGAS, CHP1, CIRBP, CLTRN, COX4I2, CPEB1, CYP4F8, DCAF7, EGLN2, EGR1, ELOVL5, ENPP2, FADS1, FAR1, FBXW7, FOXO4, GABARAPL1, GABARAPL2, GPAT4, GRIA3, HSF1, IDO1, IFNA1, IFNA10, IFNA13, IFNA14, IFNA16, IFNA17, IFNA2, IFNA21, IFNA4, IFNA5, IFNA6, IFNA7, IFNA8, IFNG, IL1B, INTS2, ISCU, KDM5A, KDM6B, KMT2D, LCE2C, LGMN, LIG3, LYRM1, MAP3K11, MAP3K14, MAPK14, MAPK3, MAPK8, MAPK9, MFN2, MIB1, MIB2, MICU1, MIOX, MLLT1, MMD, MTCH1, MTDH, MYB, NDRG1, NR1D1, NR1D2, NR4A1, NT5DC2, OSBPL9, P4HB, PEX10, PEX12, PEX2, PEX3, PEX6, PGRMC1, PHF21A, PIEZO1, PML, POM121L12, PPARG, PRKCA, PTPN6, RGS4, RPTOR, RRM2, SELENOI, SENP1, SIRT1, SLC16A1, SLC25A28, SMAD7, SMPD1, SNX4, SNX5, SRC, SREBF2, SUV39H1, TBK1, TIMM9, TIMP1, TMBIM4, TOR2A, TP63, TRIM21, TRIM46, TSC1, TTPA, TXN, ULK1, ULK2, USP7, WIPI1, WIPI2, YAP1, YY1AP1, ZEB1

Column: Table1.xlsx-整理-Unnamed_5
Caption: Click here for additional data file
Genes (120): ABHD12, ADAMTS13, AKT1S1, ANGPTL7, ARF6, ARRDC3, ASNS, ATP6V1G2, BNIP3, BRD2, BRD3, BRDT, CAMKK2, CAPG, CBR1, CDH1, CREB3, CREB5, CXCL2, DDIT3, DDIT4, DRD4, DRD5, DUSP1, EIF2AK4, EIF2S1, ENO3, EZH2, FGF21, FNDC5, FURIN, GDF15, GLRX5, GPT2, GSTM1, HAMP, HAVCR1, HBA1, HERPUD1, HIC1, HNF4A, HSD17B11, IL33, JDP2, KIF20A, KLHDC3, KLHL24, LRRFIP1, LURAP1L, MAFG, MAPKAP1, MARCHF5, MLST8, MMP13, MPC1, MS4A15, MT3, MTF1, NCF2, NCOA3, NNMT, NOS2, NR5A2, NUPR1, OXSR1, PANX2, PARP1, PARP10, PARP11, PARP12, PARP14, PARP15, PARP16, PARP2, PARP3, PARP4, PARP6, PARP8, PARP9, PCK2, PEDS1, PLIN4, PPARA, PPARD, PPP1R13L, PRR5, PSAT1, PTPN18, RARRES2, RICTOR, SELENOS, SETD1B, SIRT2, SLC1A4, SLC2A1, SLC2A12, SLC2A14, SLC2A3, SLC2A6, SLC2A8, SLC7A5, SRSF9, SRXN1, STMN1, TERT, TFAM, TFAP2C, TMSB4X, TMSB4Y, TRIB2, TRIB3, TSC22D3, TUBE1, UBC, VDR, VEGFA, VLDLR, XBP1, ZFP69B, ZNF419
